Paper: PMC9039262
Source: Rummagene, which extracts columns of genes from supplementary tables. Genes are given as human symbols even where the study used another organism, and not in the table's order.

Column: Data_Sheet_1.DOCX-0-Gene
Caption: the PrimeScript™ RT Reagent Kit (Takara Corporation, Dalian). The primer sequences are shown in **Supplementary Table S1**  Click here for additional data file
Genes (10): ACACA GAPDH IL6 NPPA S100A7 NPPC NPR3 SREBF1 NPPB NPR1
